Paper: PMC8739159
Gene lists read by software from the paper's tables and supplementary files (Rummagene). Names were converted to human gene symbols, whatever the organism studied; row order is not kept.

Column: 18_2021_4042_MOESM2_ESM.xlsx-Selected_Polarity_Genes-Par6_Par3_aPkc_complex
Caption: Supplementary file2 (XLSX 10 KB)
Genes (52): AKT1 AMOT AMOTL1 APC CDC42 CDH5 CELSR2 CELSR3 CLDN1 CLDN5 CLDN8 CRB1 CRB2 CRB3 CSPG4 CTNNB1 DLG1 DLG2 DLG3 DLG4 DLG5 DVL1 F11R LIMK2 LIN7A LLGL1 LLGL2 MPDZ MPP1 MPP2 MPP3 MPP4 MPP7 OCLN PALS1 PARD3 PARD3B PARD6A PARD6B PARD6G PATJ PTEN PTPRU SCRIB STX4 SYNGAP1 TIAM1 TJP2 TJP3 TRIP6 TSC2 WNT11
